Paper: PMC5093735
Source: Rummagene, which extracts columns of genes from supplementary tables. Genes are given as human symbols even where the study used another organism, and not in the table's order.

Column: srep36048-s6.xls-liver_advantage_in_region_c-Gene_categery
Caption: Supplementary Dataset 6
Genes (6): EGF, NWD1, CHST15, USP9X, MMD, ILDR1

Column: srep36048-s3.xls-Innate_immune-Innate_immune_cells_related
Caption: Supplementary Dataset 3
Genes (9): CD244, NCCRP1, MAEA, NKTR, NCAM1, MST1R, NCF4, MMD, CMA1
